Paper: PMC11339298
Gene lists read by software from the paper's tables and supplementary files (Rummagene). Names were converted to human gene symbols, whatever the organism studied; row order is not kept.

Column: 41467_2024_51286_MOESM4_ESM.xlsx-Fig_2C_2E_S2B-Correlation_analyses_for_results_generated_from_IRES-_versus_2A-based_GPS_systems_and_N-_versus_C-terminal_GFP-tagged_eIF3_subunits; 41467_2024_51286_MOESM4_ESM.xlsx-Fig_2D_S2C-Unnamed_2
Genes (13): EIF3A, EIF3B, EIF3C, EIF3D, EIF3E, EIF3F, EIF3G, EIF3H, EIF3I, EIF3J, EIF3K, EIF3L, EIF3M

Column: 41467_2024_51286_MOESM4_ESM.xlsx-Fig_2C_2E_S2B-The_eIF3_subunit_stability_connectivity_map_as_measured_by_the_IRES-based_GPS_system; 41467_2024_51286_MOESM4_ESM.xlsx-Fig_2D_S2C-Figure_2D_S2B
Genes (12): EIF3B, EIF3C, EIF3D, EIF3E, EIF3F, EIF3G, EIF3H, EIF3I, EIF3J, EIF3K, EIF3L, EIF3M

Column: 41467_2024_51286_MOESM4_ESM.xlsx-Fig_3A_S4B_top_pannel-Figure_3A_S4B; 41467_2024_51286_MOESM4_ESM.xlsx-Fig_3A_S4B_top_pannel-The_protein_stability-based_interaction_map_of_the_proteasome_lid_complexes; 41467_2024_51286_MOESM4_ESM.xlsx-Fig_3A_S4B_top_pannel-Unnamed_10
Genes (7): PSMD11, PSMD12, PSMD13, PSMD6, PSMD7, PSMD8, SEM1

Column: 41467_2024_51286_MOESM4_ESM.xlsx-Fig_3B_S4B_bottom_pannel-Figure_3A_S4B; 41467_2024_51286_MOESM4_ESM.xlsx-Fig_3B_S4B_bottom_pannel-The_protein_stability-based_interaction_map_of_the_proteasome_CSN_complexes; 41467_2024_51286_MOESM4_ESM.xlsx-Fig_3B_S4B_bottom_pannel-Unnamed_10
Genes (6): COPS4, COPS5, COPS6, COPS8, CSN2, CSN3
